Paper: PMC3715479
Source: Rummagene, which extracts columns of genes from supplementary tables. Genes are given as human symbols even where the study used another organism, and not in the table's order.

Column: pone.0070017.s001.xlsx-Table_S1-Unnamed_1
Caption: 306 genes overlapped with the 676 class 2 DE genes of the microarray dataset (**Table S1**)  The 306 RNA-seq dataset validated oppositely dysregulated genes.(XLSX)  Click here for additional data file
Genes (301): AADAT ABAT ABCC8 ACOT9 ADGRG6 AGR2 AGR3 AMD1 AMFR ANKRD42 ANXA9 ARL3 ARSG ASTN2 ATP6V1E2 ATP7B AVEN B3GNT5 BAG2 BAIAP3 BBS4 BCL11A BCL11B BECN1 BHLHE40 BLOC1S1 BRWD1 BTG3 C11orf52 C1GALT1 C1orf198 C5orf15 CA12 CACNA2D2 CCDC159 CCDC191 CCDC30 CCDC71L CD46 CDH3 CDIN1 CEBPB CFAP44 CHAD CHI3L1 CHN2 CHRD CHST15 CLDN1 CLSTN2 CMBL CNKSR3 CPEB2 CRABP1 CRACDL CTSC CXXC5 CYB5R2 CYP21A2 DACH1 DCPH1 DEGS2 DEK DNAH5 DNAJC12 DNALI1 DRC3 DTX3 DUSP5 EFCC1 ELAPOR1 ELOVL2 ELP2 ENPP1 ERBB4 ESR1 ESYT3 EVL EXOC6 FAM110B FAM120AOS FAM234B FANK1 FBP1 FBXO36 FDXACB1 FOXA1 FUCA1 FUOM GALNT13 GAMT GATA3 GCNT2 GFM2 GFRA1 GHDC GLS2 GLUL GLYATL2 GOLGA1 GPR161 GPR180 GPRC5C GPT2 GPX7 GREB1 GRPR HAPLN3 HDGFL3 HHAT HMGCL HOXB2 HR HSPA2 IDUA IFT88 IGDCC3 IGF1R IGFBP2 INPP4B INPP5J IQCH ITGB5 ITM2C IVNS1ABP KCNN4 KCTD3 KCTD6 KDM4B KHDRBS3 KIAA0825 KIF12 KITLG KRT16 KRT6A KRT81 LBR LCMT2 LCN2 LFNG LIPG LMO4 LRTOMT LURAP1L LYAR LYPD6B MACIR MAN2B2 MAP4K4 MAPT MBD6 MDFI MEIS3 MELTF METTL15 MFAP1 MINDY1 MLPH MPV17L MSN MTMR2 MUC16 MYB NAE1 NAT1 NCAM2 NDRG1 NDUFAF4 NEK11 NIP7 NPDC1 NT5C2 NXN OCEL1 ODC1 ORAI3 P4HTM PAAF1 PADI2 PAPSS1 PCBD2 PCBP4 PDK1 PDXK PERP PFKP PGGT1B PGRMC1 PHGDH PLCD4 POC5 PPP1R14C PRKAB1 PRKX PRPF38A PRSS23 PSAT1 PTPRK PUM3 PVR QNG1 RALGAPA1 RARRES1 RASAL1 RDH10 REEP1 REEP6 RFLNA RGL3 RGS11 RMND1 RNF103 RSU1 RTN4RL1 RUNDC1 SCCPDH SCNN1A SECISBP2 SEL1L3 SERBP1 SERPINA11 SH3GLB2 SHROOM1 SIDT1 SLC15A2 SLC16A1 SLC19A2 SLC22A5 SLC27A2 SLC30A5 SLC36A4 SLC39A6 SLC44A4 SLC4A11 SLC7A2 SLC7A8 SMCO4 SMIM14 SMO SOX9 SPATA20 SPDEF SPEF2 SPOP SPOPL SRARP SSH3 ST6GALNAC2 STK39 STX18 SUMF1 SURF1 SUSD3 SYTL2 SYTL5 TBC1D1 TBC1D9 TBX19 TCEAL4 TCTN1 TES TET1 TFF1 TFF3 TGFB3 THSD4 TIAM2 TIGD6 TMBIM4 TMBIM6 TMC5 TMED8 TMEM123 TMEM25 TMEM9B TOB1 TRIQK TRPV6 TUSC2 UBE3A UBXN10 UCHL1 UGCG UGDH UGT8 ULK4 UTP4 VGLL1 VPS37B WDR25 WFS1 WNK4 WWP1 XBP1 YBX1 YES1 ZCCHC10 ZNF24 ZNF385A ZNF396 ZNF586
